Source: Rummagene, which extracts columns of genes from supplementary tables. Genes are given as human symbols even where the study used another organism, and not in the table's order.

Genes (8): C3, GAPDH, GFAP, HMGB1, IL10, IL4, TLR4, TLR7
Column: molecules-30-01884.nxml-Table_1-Gene

Paper: PMC12073490
